Paper: PMC12628269
Gene lists read by software from the paper's tables and supplementary files (Rummagene). Names were converted to human gene symbols, whatever the organism studied; row order is not kept.

Column: v1.xml-Table_2-Unnamed_0
Genes (90): STK11, ERCC4, SMARCE1, RECQL, FH, HRAS, CDH1, DDB2, DKC1, WRN, POLD1, ERCC3, SLC25A13, COL7A1, KIT, XPC, ERCC2, ERCC5, BUB1B, CYLD, MSH6, PRKAR1A, BRIP1, BMPR1A, GJB2, RHBDF2, PDGFRA, SDHD, RET, CDKN1B, MTAP, SOS1, PTCH1, HMBS, PRSS1, PMS2, XPA, DOCK8, NF1, CDKN2A, SUFU, PTEN, NBN, MITF, PALB2, ATR, FAH, FANCM, RECQL4, TSHR, EPCAM, EXT1, NF2, ABCB11, GBA1, UROD, BRCA2, BRCA1, RB1, EXT2, SDHA, MSH2, CDC73, CDK4, MLH1, FANCG, BLM, BAP1, HFE, TGFBR1, POLH, APC, TERT, PMS1, ATM, MUTYH, POLE, SMAD4, HNF1A, FANCA, SPRTN, SDHC, FANCC, NTHL1, MEN1, TP53, GPC3, AXIN2, CHEK2, POT1

Column: v1.xml-Table_3-Subsequent_neoplasm_cases
Genes (24): CDH1, FANCM, PALB2, BRIP1, SUFU, MSH6, TP53, MITF, PRKAR1A, BRCA1, PTCH1, CHEK2, ATR, APC, ATM, BRCA2, NF1, MSH2, NF2, FH, COL7A1, RECQL, PMS2, TSHR
